Gene lists read by software from the paper's tables and supplementary files (Rummagene). Names were converted to human gene symbols, whatever the organism studied; row order is not kept.

Genes (5): HSPA8, SMC2, SMC4, TOP2A, YBX1
Column: rsob150005supp3.xls-Sheet1-LOC425304
Caption: Barysz Supplementary Table 2 - Inclusion List

Paper: PMC4345284
